Paper: PMC13523716
Source: Rummagene, which extracts columns of genes from supplementary tables. Genes are given as human symbols even where the study used another organism, and not in the table's order.

Column: jem_20252333_tables1.docx-0-Proteins
Genes (371): NCOA3, RAC2, CDIPT, POR, GET3, LRPAP1, POLR2B, PSMC5, NFIA, RXRA, PPIB, DHRS1, RAB8B, PIAS1, RAB4A, EIF4A3, RAD54L2, EPRS1, ARAF, TET2, PSMD2, PDE12, SUPT5H, RAB35, DVL1, MAL2, FBL, PTP4A1, TIMM50, UGGT1, UAP1L1, NUP214, GNB1, NIPSNAP1, HIVEP2, MRPS27, MOV10, ATXN1L, NRIP1, MAPK10, KATNAL2, DHX9, AP1G1, RAB33B, SSR1, HDHD5, MED15, CDK7, RAVER1, PRPSAP2, PDIA3, RXRB, ZNF148, GALNT2, NIPSNAP2, DOK2, CSTF3, HACD3, TMEM11, YTHDF2, HSP90B1, DNAJC11, EIF4A1, RNF220, HARS2, AGK, PDK3, DARS1, PHGDH, MAML2, RPN2, RAB6A, TM9SF3, UBA2, TMED9, COLGALT1, DYNC1H1, FOXK2, PAICS, GNAS, CTBP2, TMX1, LETM1, CARS2, ACOT1, GNPAT, CFAP20, LPCAT3, HLCS, ICAM2, MRPL22, PUS1, IMMT, VPS4B, SNRPB2, NXF1, TMED10, RBMX, CLTC, NCOA1, RAB4B, DDX5, PGRMC2, COQ7, RAB18, LNPEP, ATF7IP, CLIC4, TMED7, NUP93, DNAJC8, SLC25A20, NXT1, CDC16, MT-ND1, H2BC21, ARHGAP1, EIF5A, NAA15, CSNK1A1, TRIM24, ZBTB33, NDUFB7, RAB9A, ISCU, ALAD, LYN, POLD1, HELLS, NT5DC2, ATP1A1, ZMIZ1, MAML1, ZC3HAV1, MRPL21, ETV6, PDPR, LRRC59, EMSY, BUD31, PTBP1, PTBP2, ARL1, TIMM23, OPA3, GNA12, NDUFS2, MOB2, SULT1B1, HEATR1, DPP3, YME1L1, FOXRED1, IRF2BP1, UQCC2, NR2C2, SLC29A1, RAC1, MAFF, UPF1, NUDT16L1, DDX39A, EEF1G, CCDC12, MTCH2, VRK1, ASXL2, ATP5PB, LIN54, PTPRE, SBNO1, TLE3, PRKACB, TBCD, FOXK1, TCF12, GPD2, DRG1, EMILIN1, GPS2, HSD17B4, TARS2, KPNB1, CALR, CAP1, CTBP1, RNMT, RRM2, NCOA2, PRDX2, GDI2, BAK1, TIMM44, GNA11, MED24, DDX42, SNRPA1, PDCD10, L2HGDH, NACC1, LGALS9, RTN3, PLEKHF1, WDR36, MTERF4, MT-CO2, CS, ILKAP, ERAP1, FKBP5, SPDL1, RARS2, UCHL5, EP300, PDS5B, P4HB, CIC, PHB2, AP3M1, MATR3, GSTZ1, WAS, VDAC3, B2M, SSBP2, KCNAB2, CDK6, MLKL, OTUB1, ERO1A, NCOR2, NDUFS7, TRMT10C, MT-ND4, TARS1, MRPL44, JMJD1C, SAMM50, CSNK2B, STING1, LYPLA2, MRPL38, ATXN10, H2AC11, ABCD1, CPNE1, NCKAP1, ACTR3, NENF, BPIFA3, S100A14, CCT3, XPNPEP1, ECI1, LARS1, ARHGAP18, ACLY, ARPC4, HDAC5, PIAS2, ACOT7, TMED4, FARSA, SRP68, EIF6, RARB, CYB5R3, PTPN2, CUL3, RAB21, SENP6, FEN1, SF3B3, MORC3, MED1, VPS29, RCC2, OLA1, MCL1, EPM2AIP1, NDUFS3, RAB27A, RAB5C, MRPL43, RARA, TRAPPC5, EP400, TMEM70, NDUFA13, IRF2BP2, SSR4, MRPS22, WDR43, RAB2A, RPS27A, STAT5A, GLTP, NNT, SVIL, MEF2D, ADNP, TBL1X, PRR12, GSR, MRPS30, SAE1, ERG, SKI, PRDX4, ABCB7, MAML3, SNRNP200, LAMP1, SLC25A33, ZHX2, AP2A1, SELENOF, EIF3D, DDOST, OGFOD3, RPL27, WDR3, RPS6KA1, DDB1, DLST, ZMYM2, APOOL, YIF1B, ANXA6, NAE1, PSMD12, TMEM126B, ANXA11, SUMO1, DDX19A, PTPN11, GANAB, PML, FLI1, BROX, ARF4, SYNCRIP, PIAS4, TMEM33, HNRNPH1, RPS13, AKR7A2, SFXN3, MTPAP, CPNE3, ABCB10, AP2B1, MRPL37, ATRX, COQ4, SAR1A, NCOR1, SND1, API5, LIMD2, MCM7, CBFA2T2, VPS35, PNPO, TIA1, PCBP2, HSDL1, NSF, SIRT3, SLC25A35, NMT1
